Source: Rummagene, which extracts columns of genes from supplementary tables. Genes are given as human symbols even where the study used another organism, and not in the table's order.

Genes (374): ABCA3, ACTA2, ACTG2, ACTN1, ACTN2, ACTN3, ACTN4, ADAM33, AGER, AGT, AJAP1, ALDH1A1, ALDH1A2, ALDH1A3, ANGPT1, ANGPT2, ARNT, ARVCF, ASCL1, BAIAP2, BMP1, BMP2, BMP4, BMP7, CAV1, CAV2, CAV3, CBLL1, CCN4, CCND1, CDH1, CDH2, CDH3, CDH4, CDH5, CEBPA, CELSR1, CELSR2, CELSR3, CLDN1, CLDN14, CLDN18, CLDN20, CLDN23, CLDN4, CLDN5, CLOCK, COL1A1, COL1A2, CORO7, CRABP1, CRABP2, CRHBP, CRHR1, CSNK1A1, CSNK1E, CSNK2A1, CSNK2A2, CSNK2B, CTNNA1, CTNNA2, CTNNA3, CTNNB1, CTNND1, CXXC4, CYP26A1, CYP26B1, CYP26C1, DAAM1, DAG1, DKK1, DKK2, DKK3, DKK4, DLG5, DLL1, DLL3, DLL4, DNM1, DNM2, DSC2, DSG1, DSG2, DSG3, DSG4, DSP, DVL2, DVL3, ELN, EPAS1, ESAM, ESR1, ESR2, EYA1, F11R, FARP2, FGF10, FGF18, FGF2, FGF3, FGF4, FGF7, FGFR2, FGFR3, FGFR4, FLNB, FLT1, FLT4, FOSL1, FOXA1, FOXA2, FOXJ1, FRZB, FZD1, FZD10, FZD2, FZD3, FZD4, FZD5, FZD6, FZD7, FZD8, GATA6, GDF11, GDF5, GDF6, GDF7, GFI1, GJA1, GJA4, GJC3, GJD2, GLI1, GLI2, GLI3, GLI4, GSK3A, GSK3B, HAT1, HDAC1, HDAC2, HDAC3, HDAC7, HES1, HGF, HGS, HHIP, HIF1A, HIF3A, HOXA2, HOXB2, HOXB3, HOXB5, ICAM1, ICAM2, IGF1, IGF2, IGSF5, IQGAP1, ITGA6, ITGA7, ITGAL, ITGAV, ITGB1, ITGB2, ITGB4, ITGB5, JAG1, JAG2, JAM2, JAM3, JUP, KAT6A, KAT8, KDR, LEF1, LMO7, LRAT, LRP5, LRP6, MAML1, MAPRE1, MAPRE2, MCAM, MIF, MMP1, MMP12, MMP13, MMP14, MMP15, MMP16, MMP2, MMP20, MMP24, MMP25, MMP28, MMP7, MMP8, MMP9, MUC1, MUC12, MUC15, MUC16, MUC17, MUC19, MUC20, MUC3A, MUC4, MUC5B, MUC6, MUC7, MYC, NCOR1, NCOR2, NF1, NFAT5, NFATC1, NFATC2, NFATC3, NFATC4, NKX2-1, NODAL, NOTCH1, NOTCH2, NOTCH3, NOTCH4, NR3C1, OVGP1, PARD3, PDGFB, PDGFC, PDGFD, PECAM1, PKP1, PKP2, PKP3, PKP4, PLEC, PNN, PPARD, PPL, PTCH1, RAC1, RARA, RARB, RARG, RB1, RBP1, RBP2, RBPJ, RHOA, ROCK2, ROR1, ROR2, RUNX1, RUNX2, RUNX3, RYK, SCGB1A1, SCRIB, SENP2, SERPINA1, SERPINA10, SERPINA11, SERPINA3, SERPINA5, SERPINA6, SERPINA9, SERPINB1, SERPINB10, SERPINB11, SERPINB12, SERPINB13, SERPINB2, SERPINB3, SERPINB4, SERPINB5, SERPINB6, SERPINB7, SERPINB8, SERPINB9, SERPINC1, SERPIND1, SERPINE1, SERPINE2, SERPINF1, SERPINF2, SERPING1, SERPINH1, SERPINI1, SERPINI2, SFRP1, SFRP2, SFRP4, SFRP5, SFTPB, SFTPC, SFTPD, SHH, SIRPA, SIRT1, SIRT2, SIRT3, SIRT4, SIRT5, SIRT6, SMAD1, SMAD2, SMAD3, SMAD4, SMAD5, SMAD6, SMAD7, SMAD9, SMO, SNAI1, SNAI2, SNAI3, SOX11, SOX17, SOX2, SOX9, SPOCK2, SPRY1, SPRY2, SPRY4, STAT3, STRA6, SUFU, TCF7, TCF7L1, TCF7L2, TEK, TGFB1, TGFB2, TGFB3, TIE1, TIMP2, TIMP3, TIMP4, TJP1, TJP2, TJP3, TLN1, TLN2, TNS1, TP63, TTF1, VANGL1, VANGL2, VCL, VEGFA, VEGFB, WASF1, WIF1, WLS, WNT10A, WNT10B, WNT11, WNT16, WNT2, WNT2B, WNT3, WNT3A, WNT4, WNT5A, WNT5B, WNT6, WNT7A, WNT8A, WNT8B, WNT9A, WNT9B, ZYX
Column: pone.0147388.s003.xlsx-Genes_SNPs_tested_in_Stage_1-Gene
Caption: The final list included 403 genes (**S1 Table**)  Stage 1 study-specific and meta-analysis results for all the 24,728 SNPs in the 403 genes.(XLSX)  Click here for additional data file

Paper: PMC4737618
